Source: Rummagene, which extracts columns of genes from supplementary tables. Genes are given as human symbols even where the study used another organism, and not in the table's order.

Genes (10): F12, F7, F3, F5, ATP5PF, F11, F8, F9, F2, F10
Column: 40702_2021_Article_800.nxml--Nr
Caption: mit insgesamt 29 Fragen erstellt, die sich aus vorangehenden Forschungen ableiteten (Amabile et al. **1**)F1F2F3F4F5F6F7F8F9F10F11F12F13F14F15

Paper: PMC8477360
